Paper: PMC12599245
Source: Rummagene, which extracts columns of genes from supplementary tables. Genes are given as human symbols even where the study used another organism, and not in the table's order.

Column: ebc-EBC20253035.nxml-Table_3-Modification
Genes (15): BAP1, RNF8, USP11, HDAC8, ALKBH1, RAD18, RNF168, PRPF19, FANCL, SRPK2, PHF2, RNF2, UBE2T, MDM2, KEAP1
